Paper: PMC6887685
Gene lists read by software from the paper's tables and supplementary files (Rummagene). Names were converted to human gene symbols, whatever the organism studied; row order is not kept.

Column: HEP4-3-1571-s001.docx-4-Gene_symbol
Caption: white participants with 2,051,521 SNPs were further examined for quality control (QC) (Supporting Table **S1**)  Click here for additional data file
Genes (11): ANO3, ANO5, CDH2, CELA3B, CREB3L2, FYN, MAPK10, RPTOR, TDRD10, TMCO5A, TPRG1
